Source: Rummagene, which extracts columns of genes from supplementary tables. Genes are given as human symbols even where the study used another organism, and not in the table's order.

Genes (26): ITK TLR3 CXCR6 PTPRC TNFSF14 IFIH1 CCR8 LYZ CD3G STAT1 CTSS TNFRSF9 CIITA CYBB CD244 ICOS ERAP1 APLN PIK3CG EREG DES CRABP1 LCK TLR8 RFX5 IL6R
Column: fgene-14-1175603.nxml--Gene; fgene-14-1175603.pdf-8-Gene; Table1.CSV--Gene
Caption: 5 for a volcano plot of results; for the complete list of genes, see **Table 1**  Full ImmPort Analysis Results. ImmPort Genes significantly associated with average logit biopsy level CTIP after Bonferroni correction, alpha = 0.05CD244CTSSCCR8CD3GPTPRCTLR8ITKTLR3STAT1TNFRSF9EREGLCKPIK3CGERAP1TNFSF14IL6RCIITAICOSDESAPLNIFIH1RFX5LYZCXCR6CRABP1CYBB

Paper: PMC10232864
